Gene lists read by software from the paper's tables and supplementary files (Rummagene). Names were converted to human gene symbols, whatever the organism studied; row order is not kept.

Genes (5): GAPDH, COMT, CYP1B1, HPRT1, VIM
Column: v1.xml-Table_1-Gene_symbol

Paper: PMC13763064
